Paper: PMC7874438
Source: Rummagene, which extracts columns of genes from supplementary tables. Genes are given as human symbols even where the study used another organism, and not in the table's order.

Column: OMJ-36-01-2000030.nxml--Aberrant_antigen
Caption: In AML, 14 (26.4%) out of 5**3**  Aberrant antigen expression in B-ALL cases (n = 38)CD34, CD20CD13CD117CD33CD13, CD33CD13, CD5CD117, C7CD7CD5
Genes (5): CD5 CD33 ANPEP CD7 KIT
